Source: Rummagene, which extracts columns of genes from supplementary tables. Genes are given as human symbols even where the study used another organism, and not in the table's order.

Genes (6): GCSAML IL25 TRPA1 OXT DRD3 MCF2
Column: jcm-10-04992.nxml--Unnamed_0
Caption: included as a dependent variable (coded as 0 = no and 1 = yes) (**Table 5**)  Simultaneous influence of the indipendent variables (the level of methylation levels of the genome regions related to SYT2, GCSAML, GRM2, DRD3, NR3C1, TRPA1, MIR129-2, IL25, TNFRSF13B, OXT, MCF2, depression measured through BDI questionnaire, and the demographic grouped factors) on the risk to have FM. Logistic multivariate regression model—explanatory variables: mean methylation levels, BDI, Cluster Two Factors; dependent variable: FMDependent Variable: FibromyalgiaVariables in the EquationSYT2GCSAMLGRM2DRD3NR3C1TRPA1MIR1292IL25TNFRSF13BOXTMCF2Depression—BDIDemographic factors—Cluster Two steps_consLog pseudolikelihood = −19.74235

Paper: PMC8584620
